Paper: PMC3759901
Gene lists read by software from the paper's tables and supplementary files (Rummagene). Names were converted to human gene symbols, whatever the organism studied; row order is not kept.

Column: ijms-14-16087-s002.xls-SuppFile2-Official_Symbol; ijms-14-16087-s002.xls-SuppFile2-Official_Symbol_1
Caption: = 75 or down-regulated (n = 20) in the early course of the therapy (**Supplementary File 2**)  Supplementary2 (XLS, 56 KB)  Click here for additional data file
Genes (93): SESN1, ITGAE, XAF1, NRGN, SCO2, TUBA1A, CD38, IRF7, OAS1, NELL2, FKBP5, ANKRD22, DDX60, IFIT3, OAS2, MT2A, DDX60L, MS4A4A, DUSP6, APOBEC3A, MX2, IFI27, OASL, IFI44, CDKN1C, CXCL10, GZMB, JCHAIN, EGR1, IFITM2, IFIH1, EPSTI1, APOBEC3B, CD83, SPMIP5, CTSL, LY6E, CMPK2, PLSCR1, TRIM22, IL1R2, IFITM1, IFITM3, EGR2, HBB, TSC22D3, SAMD9L, MARCKS, IFIT1, IFI44L, GBP1, CXCL8, CD163, CHMP5, CCL2, C3AR1, JUNB, USP18, HBA1, IL1B, PARP9, HERC5, LGALS2, TNFSF10, IFIT5, STAT1, SH3BGRL2, CLEC4E, CLC, SIGLEC1, HBA2, NEXN, CXCR4, OAS3, HBD, DDIT4, RTP4, LAP3, ISG15, RSAD2, LGALS3BP, HERC6, FCER1A, IFIT2, PAX5, AHR, PLAC8, IFI6, IFI35, LTF, RPL7, MX1, LINGO3

Column: ijms-14-16087.nxml--pri-miRNA
Caption: up-regulated and 13 miRNAs appeared as down-regulated in response to the therapy (Figure 2, **Table 3**)  Details of microRNAs differentially expressed during IFN-beta therapyMIR100HGMIRLET7BHGDLEU2SMC4ABLIM2GPC1EVLGRID1NSRP1CLCN5TENM4KLHL3
Genes (9): KLHL3, NSRP1, EVL, ABLIM2, SMC4, GRID1, TENM4, GPC1, CLCN5
